Paper: PMC13760639
Gene lists read by software from the paper's tables and supplementary files (Rummagene). Names were converted to human gene symbols, whatever the organism studied; row order is not kept.

Column: mg6c00199_si_001.pdf-1-S17
Genes (8): RPS17, RPS24, RPS25, RPS18, RPS21, RPS23, RPS19, RPS20

Column: mg6c00199_si_001.pdf-2-S25
Genes (7): RPS25, FAU, RPS29, HTR1E, RPS28, RPS26, RPS27
